Paper: PMC11011202
Source: Rummagene, which extracts columns of genes from supplementary tables. Genes are given as human symbols even where the study used another organism, and not in the table's order.

Column: cells-13-00576.nxml-Table_1-Human_Kinase
Genes (17): CLK2, BUB1B, CDK2, TTBK1, PBK, STK3, CDK7, DYRK2, TSSK1B, CDK8, STK39, MAPK9, CAMK1D, CDK1, GSK3B, STK17B, MAP2K1

Column: cells-13-00576.nxml-Table_1-Human_Kinase_1
Genes (16): ATR, SIK2, GSK3A, MAP2K3, WEE1, MAP4K4, PRKCE, MAPKAPK3, DYRK1A, RPS6KB1, ATM, PRKD1, MAPK3, IRAK4, PRKCA, PDK1
